Gene lists read by software from the paper's tables and supplementary files (Rummagene). Names were converted to human gene symbols, whatever the organism studied; row order is not kept.

Genes (11): SIRT1 KAT2A SIRT3 HDAC3 KAT5 AARS2 AARS1 KAT7 HDAC2 SIRT2 KAT8
Column: fimmu-16-1581582.nxml-Table_1-Function

Paper: PMC12104064
